Gene lists read by software from the paper's tables and supplementary files (Rummagene). Names were converted to human gene symbols, whatever the organism studied; row order is not kept.

Genes (8): PTBP1 SNRNP70 GABBR1 TUBA1A PTBP2 GPC2 GAPDH TUBB3
Column: supp_gr.273904.120_Supplemental_Table_S1.2.xlsx-Table_S1B_Antibody-Supplemental_Table_S1B
Caption: Supplemental Material

Paper: PMC8168582
